Paper: PMC10725182
Source: Rummagene, which extracts columns of genes from supplementary tables. Genes are given as human symbols even where the study used another organism, and not in the table's order.

Column: v1.xml-Table_1-Effector
Genes (23): ASCL1, BMI1, CCND2, DDX6, DEK, DHX36, EIF2AK3, FOXO3, ITGA7, METTL3, MMP9, MYC, PAX3, PDCD4, PDGFRA, RHEB, SHH, SIRT7, SOCS5, STAU1, TAL1, THOC5, TNS3
